Source: Rummagene, which extracts columns of genes from supplementary tables. Genes are given as human symbols even where the study used another organism, and not in the table's order.

Genes (136): AMH, BMP3, BMP4, BMP6, BMP7, BMP8B, CCL11, CCL16, CCL17, CCL18, CCL19, CCL2, CCL20, CCL22, CCL23, CCL25, CCL27, CCL28, CCL3, CCL3L1, CCL4, CCL4L2, CCL5, CCL7, CCL8, CD40LG, CD70, CERS1, CLCF1, CSF1, CSF2, CSF3, CXCL1, CXCL10, CXCL11, CXCL12, CXCL16, CXCL2, CXCL3, CXCL5, CXCL6, CXCL8, CXCL9, EBI3, EDA, FASLG, FGF11, FGF13, FGF18, FGF19, FGF2, FGF22, FGF23, FGF7, FGF9, GDF10, GDF11, GDF15, GDF7, GDF9, GH1, HBEGF, HGF, IFNA1, IFNA2, IFNB1, IFNG, IFNL1, IFNW1, IGF1, IL12A, IL12RB1, IL12RB2, IL13, IL15, IL16, IL17C, IL18, IL18R1, IL1A, IL1B, IL20, IL21, IL22, IL23A, IL23R, IL24, IL26, IL27, IL2RA, IL32, IL33, IL4, IL5, IL6, IL7, INHBA, INHBE, LIF, LTA, LTB, MIF, OSM, PDGFA, PDGFB, PDGFC, PDGFD, PF4, PF4V1, PPBP, SCYL1, SCYL2, SCYL3, SPP1, TAFA1, TAFA2, TGFB3, TNF, TNFSF10, TNFSF11, TNFSF12, TNFSF13, TNFSF13B, TNFSF14, TNFSF4, TNFSF8, TNFSF9, TPO, TSC1, TSLP, TXLNA, VEGFA, VEGFB, VEGFC, XCL1, XCL2
Column: Table_1.xlsx-Cytokine_genes-IL2
Caption: the overall expression of cytokine and inflammatory response genes ( Figures 1C, D , **Supplementary Table 1**)  Click here for additional data file

Genes (197): ABI1, ACVR1B, ACVR2A, ADGRE1, ADM, ADORA2B, ADRM1, AHR, APLNR, AQP9, ATP2A2, ATP2B1, ATP2C1, AXL, BDKRB1, BEST1, BST2, BTG2, C3AR1, C5AR1, CALCRL, CCL17, CCL2, CCL20, CCL22, CCL24, CCL5, CCL7, CCR7, CCRL2, CD14, CD40, CD48, CD55, CD69, CD70, CD82, CDKN1A, CHST2, CLEC5A, CMKLR1, CSF1, CSF3, CSF3R, CX3CL1, CXCL10, CXCL11, CXCL6, CXCL8, CXCL9, CXCR6, CYBB, DCBLD2, EBI3, EDN1, EIF2AK2, EMP3, EREG, F3, FFAR2, FPR1, FZD5, GABBR1, GCH1, GNA15, GNAI3, GP1BA, GPC3, GPR132, GPR183, HAS2, HBEGF, HIF1A, HPN, HRH1, ICAM1, ICAM4, ICOSLG, IFITM1, IFNAR1, IFNGR2, IL12B, IL15, IL15RA, IL18, IL18R1, IL18RAP, IL1A, IL1B, IL1R1, IL2RB, IL4R, IL6, IL7R, INHBA, IRAK2, IRF1, IRF7, ITGA5, ITGB3, ITGB8, KCNA3, KCNJ2, KCNMB2, KIF1B, KLF6, LAMP3, LCK, LCP2, LDLR, LIF, LPAR1, LTA, LY6E, LYN, MARCO, MEFV, MEP1A, MET, MMP14, MSR1, MXD1, MYC, NAMPT, NDP, NFKB1, NFKBIA, NLRP3, NMI, NMUR1, NOD2, NPFFR2, OLR1, OPRK1, OSM, OSMR, P2RX4, P2RX7, P2RY2, PCDH7, PDE4B, PDPN, PIK3R5, PLAUR, PROK2, PSEN1, PTAFR, PTGER2, PTGER4, PTGIR, PTPRE, PVR, RAF1, RASGRP1, RELA, RGS1, RGS16, RHOG, RIPK2, RNF144B, ROS1, RTP4, SCARF1, SCN1B, SELE, SELENOS, SELL, SEMA4D, SERPINE1, SGMS2, SLAMF1, SLC11A2, SLC1A2, SLC28A2, SLC31A1, SLC31A2, SLC4A4, SLC7A1, SLC7A2, SPHK1, SRI, STAB1, TACR1, TACR3, TAPBP, TIMP1, TLR1, TLR2, TLR3, TNFAIP6, TNFRSF1B, TNFRSF9, TNFSF10, TNFSF15, TNFSF9, TPBG, VIP
Column: Table_1.xlsx-inflammatory_genes-ABCA1
Caption: the overall expression of cytokine and inflammatory response genes ( Figures 1C, D , **Supplementary Table 1**)  Click here for additional data file

Paper: PMC9709423
